Gene lists read by software from the paper's tables and supplementary files (Rummagene). Names were converted to human gene symbols, whatever the organism studied; row order is not kept.

Genes (5): MSX1, POU5F1, GAPDH, GATA4, SOX1
Column: ijmm-41-01-0087.nxml--Gene
Caption: Laboratories, Inc., Hercules, CA, USA. The primer sequences of all primers are listed in **Table I**  Sequences of the primers used in the polymerase chain reactionsForwardOCT4GATA4MSX1SOX1GAPDH

Paper: PMC5746323
